Source: Rummagene, which extracts columns of genes from supplementary tables. Genes are given as human symbols even where the study used another organism, and not in the table's order.

Genes (673): PYCR1, NAP1L5, RBM28, TOX4, COPS7A, GINS3, SLC6A17, PADI4, AHNAK, YDJC, TCEA1, GGACT, KIF1A, SLFN12, SDHAF4, TRIR, ACOT2, BGN, SCNN1D, HMGXB3, SLC25A23, CR1L, IRAK1, ABCG2, MCM6, H4C11, C3orf52, RHBDD2, CHST15, AGA, ANKRD33B, ANKRD53, CHRNB4, NKD2, MIDN, ARHGDIB, ZNF488, SLC2A3, IFT54, DNM1, RETSAT, PDLIM1, PRPF4, PTGES, CAMK2B, JUND, H2AJ, CC2D1A, ABR, RNF135, SYNPR, SIL1, USP18, CYP4F3, ALOX15B, TNC, HESX1, PHLDA2, SOX14, POU2F2, NIBAN1, GMPR2, MARVELD1, NPPB, LLGL1, AMN1, TMEM51, IL21R, KAT2A, TELO2, SSR1, LAMC2, DUSP5, JAM3, ANK1, PHLDA1, STRAP, GRB10, C2orf92, HOXA9, UBQLN4, DNAI3, HAP1, CNTNAP2, MRPS2, CZIB, AQR, SLITRK2, RBM20, EPHB6, GTPBP6, TP53I13, IL11, STK11, CA11, GPHRA, CRIPTO3, SLC6A12, AKAP8, MORN3, ASNS, KRT18, H2AC25, ZMAT3, FBXO22, KREMEN1, H4C12, SACK1D, NKD1, COL7A1, USP44, ADD2, NSMAF, C19orf85, NTAN1, DNAJA3, ERAL1, NAP1L3, CCDC63, COL1A1, PRNP, PLEKHH3, USP3, DST, NSUN3, RGS16, VAT1L, NBEA, MAL2, B3GNT4, ACOT8, GLRX5, INHBE, DCST1, BCL6, MOV10, TTL, MCOLN3, TEX19, TBC1D24, LDHD, HMMR, GALK2, GGT6, FBLL1, THRB, PIP4P2, MSX1, SLC7A11, KIF2C, ARHGAP30, CPE, SNRNP200, PPP1R15A, ITFG2, CDC42BPG, NUDT11, TGIF2, CITED2, C9orf40, EFNB1, TMEM40, ENC1, COL9A3, GINS4, RAB11FIP1, HLA-A, SOST, GATA3, EIF4G1, FBXL18, SCG3, TCF7L1, POU3F1, ICOSLG, TREML1, TOX, LAMC1, HIC1, LRRTM2, SERPINB5, ABCC3, CYP4F2, NEXN, APELA, KDM6B, IPCEF1, FGFBP3, PIM2, ADA, KCNC4, NACAD, CCND1, TNIK, MRPS6, H2AC6, PYGO1, GLIPR1L1, ATG14, SLITRK4, SFRP2, TZMP1, MYBPC2, BEND6, LSS, DOK3, BAHD1, LNP1, MLH3, RRM2B, AMIGO2, WFDC2, TBX3, CKMT1B, KIF5A, EIF4H, TTLL1, NPTX2, OR10A3, PLA2G3, TXNIP, CATSPERG, PKIG, DRAM1, NEFL, MARVELD3, UMODL1, ZSWIM3, SP8, IFFO1, SLC17A7, HDHD2, CBR4, ACYP2, EVX1, ACTR6, TIPE3, FGF4, IER5L, SPANXB1, TNS3, LGI4, HOXA5, GADD45A, JAKMIP3, ATP8A2, CNDP2, CBX4, TP53I3, EPS8, S100A16, RUMY4, PALLD, RNF144B, NPAS1, VSIG10, LARS2, SLC14A2, ZNF3, SMAD3, MIER1, LHX1, PRP4K, PRKRIP1, RBM41, TNFRSF9, GPER1, TNFSF10, MYBPC3, FOCAD, PSMD14, PRICKLE1, BANK1, TMEM140, SAFB2, ATP2B3, CLCA2, TRAFD1, STK38, ULBP1, CUEDC2, CUL4B, CRACR2B, AASS, ITPRIPL1, ATP6V1D, MSX2, ELF3, DLX3, PIDD1, PLAC8, CTTNBP2NL, GPC6, NHLH2, DCAF11, SYNGR1, PRRC2A, UBN2, CATSPERH, FRMD4A, C11orf71, SLC43A2, BEX5, ZNF486, GAL3ST4, PPP1R16A, PSTPIP1, MUTYH, RAE1, COQ8A, FSTL4, CADM1, ZFPL1, ZNF793, CD82, SLC6A6, DSP, CBLN1, CACNA2D3, SPON2, SLC25A43, NUTF2, CLDN1, ITPRIPL2, MAP4K4, INTS13, KIZ, ALG12, ZSCAN10, LEF1, GPC2, ATG4D, AP4B1, CDCP1, COQ2, ABCC1, PSMF1, NCKAP1L, LY6D, SLC25A19, EPPK1, G6PC3, ALX4, CSPG4, QSER1, SERPINE1, INHA, GBX2, FOXD1, ZHX3, SLC46A1, P3H2, NUAK2, RAB39B, E2F7, MTA3, CRABP1, LGALS7, DPPA4, EPS8L2, GCA, CPNE3, SCN5A, CAV2, ARHGAP23, DOLPP1, PLK2, GBA3, MAP2, PNMA2, PNN, DUT, PPFIA3, TSPAN11, ZIC2, DPP6, SP5, VWCE, ILF2, TFPI, ITGA3, SOX21, SLC52A1, ANXA11, HSD11B2, CMTM7, MIXL1, ALKBH2, HAS2, LYPD1, CDX2, EHD2, DUSP22, SNAPC2, SLC2A1, FGF19, DNAH8, IFIT2, P2RY2, FBXL16, CD24, SOX2, NIBAN2, GPRC5A, MDM2, LZTS3, SPRED1, IGFBP4, GDI1, SDC4, LRRN1, TUBA1B, CAPN12, MEIS2, PLD5, ZNF791, FOXH1, ELFN2, GMDS, LRP10, DDIT3, UTRN, NECTIN4, ME3, PRRG4, DMC1, EDIL3, ZXDB, LGALS7B, ABCC5, CD276, FETUB, LRRC42, ARSI, NRP2, NENF, RPRM, GAST, LDLRAD1, TXNRD1, CRKL, MYOF, GGT5, DTX3L, GPR180, IMPDH1, C1QTNF6, OTX2, RPS6KC1, COL17A1, SH3RF2, GAS2L3, SUSD2, RTL5, SLC40A1, CLDN3, OLFML3, SPAG9, HOXB5, BHLHE40, BCLAF1P2, EGFLAM, LGR6, SLC25A40, MARCKS, SOX12, IKZF3, CA12, SOCS2, GPR87, ACTA2, TAFAZZIN, TNFRSF12A, PROM2, RUNX3, SCGB3A2, ARHGAP10, NECAB1, HAND1, DGCR8, SKP2, NKX1-2, TMEM18, PAK1, EFHD1, INA, BDP1, CSNK1G1, PDE4D, NEK6, MFSD12, DEPDC1, MEGF6, CHRD, SKAP2, ETS1, PHLDA3, RRAD, FTL, MYLK3, SREK1, MR1, GLTP, PRUNE2, KRT17, KPNB1, PIPOX, JPH2, GNGT2, ZNFX1, PLEKHN1, RPL4, NDUFA10, MCUB, HSF1, CACNG7, PSRC1, IQCK, OVOL1, REP15, DUOX1, HS3ST3A1, CYB5B, LIMCH1, BMP7, PIF1, COL2A1, TNFSF15, RFLNB, CRYBG2, C1QTNF1, SNX1, HCN4, MTAP, CSH2, VGLL4, LAMTOR4, IL9R, ZFAND3, RELT, ENTPD1, WLS, SEH1L, H1-3, PEA15, CCBE1, SECTM1, PRELP, CARD10, TIMP2, JCAD, ANKRD1, GXYLT1, OAS3, DRAXIN, HOXA1, RAB7B, HGH1, SRRT, PPY, FBXW7, GAD2, CALD1, SKIDA1, UNC5A, SEC14L2, MRFAP1L1, DDIT4L, ERGIC1, ARMC6, TBXT, ATF7IP, LAPTM5, ZNF44, PAPPA, MAP3K14, NATD1, TRIQK, SLC4A1, CDH4, SDC1, SOX15, ZBTB38, MAB21L4, RCAN3, FDXR, NANOS3, CTSC, TUBB, DPYSL3, LDHA, NKX3-2, NDUFB5, BRINP1, BANP, NUBP1, TSEN15, RNF150, MCRIP2, STC2, PPME1, MYL10, MMP14, IGF2, S100A3, TMOD1, SPMIP8, FGFR2, TRIB3, SMIM10L2A, SLC38A1, SLC4A11, HCAR3, CHST3, CASP10, TASOR, AGAP3, G0S2, IL32, IER3, YPEL1, CLEC2L, JUN, SLC25A46, LASP1NB, ATF5, SRPX2, ZIC3, BBS2, HEG1, CXCL12, ZNF385A, MPRIP, ASXL1, MPP3, FOSL1, AXL, H1-0, FAH, CMBL, UBE2L5, SMARCA2, SAT1, CTDSPL, APOOL, TOX3, KIT, ZNF444, ADCK1, TNFRSF14, GSTO2, UBASH3B, TRPV4, ENPP1, SFN, AMOTL1, BST2, PPM1H, GPC4, MYBPHL, CDC34, MICALL1, GJC1, SCIN, RHOB, RBM25, C5orf47, FBN2, TCEA3, IGSF21, KLF15, SOX3, CLSPN
Column: 41416_2023_2247_MOESM3_ESM.xlsx-3_2102EP_MLN_CP-ens_gene
Caption: 1c. A complete list is provided in Supplementary Fig. S4 and Supplementary Data Set **S1**  Supplementary Data Set

Genes (674): TXNIP, BMP7, MIDN, NHLH2, EHD2, MRPS6, G6PC3, GCA, HOXB5, S100A3, CD82, CADM1, GAS2L3, WFDC2, HAND1, TGIF2, PHLDA2, TRIQK, UBQLN4, DUOX1, COPS7A, CSNK1G1, PPFIA3, LGALS7B, RAB39B, GLIPR1L1, DNAI3, NUAK2, CLDN1, MR1, LRRC42, LLGL1, LRRN1, LDHD, TTL, QSER1, C9orf40, FOCAD, BANP, RAB7B, ZFPL1, MYBPHL, PLD5, PRICKLE1, H4C12, PRKRIP1, KREMEN1, CAV2, ASNS, CBLN1, LRP10, NBEA, RTL5, TUBB, ENPP1, COL17A1, INTS13, SMARCA2, PLEKHN1, GMPR2, FDXR, P2RY2, NUBP1, ZNF385A, MICALL1, ASXL1, PHLDA3, AGAP3, DPPA4, CARD10, TNFRSF9, RPL4, LRRTM2, TMEM18, HDHD2, CDC42BPG, GPR180, PSRC1, MYLK3, SOX3, ACOT8, CDCP1, IGFBP4, CCBE1, PALLD, DEPDC1, GSTO2, TREML1, TUBA1B, LDLRAD1, ANKRD33B, H2AJ, PRPF4, STK38, BHLHE40, ATF5, RRM2B, FRMD4A, CITED2, REP15, PROM2, GINS4, BCL6, ATP6V1D, KIF5A, CPNE3, PDLIM1, MSX1, GPRC5A, IFIT2, H1-0, ATG4D, HLA-A, LAMTOR4, IGSF21, NEFL, HESX1, AMN1, CHST3, C3orf52, RHOB, FBXL16, STK11, VGLL4, FOXH1, CRIPTO3, EIF4G1, ZXDB, MYL10, PADI4, NIBAN1, SLC43A2, FBXL18, AKAP8, GLRX5, RAE1, HOXA9, TNFSF15, HMGXB3, TOX, NTAN1, PLAC8, SLC2A1, LGR6, TRPV4, ANKRD53, CUEDC2, MRPS2, PRELP, LEF1, PPME1, CA12, YPEL1, C19orf85, SDHAF4, CATSPERH, FGFR2, STC2, SNRNP200, TOX3, TP53I13, DNAJA3, ALG12, BBS2, ZNF444, CLCA2, TMEM40, SRPX2, TZMP1, CRACR2B, ELFN2, MOV10, UTRN, NAP1L3, SCIN, LHX1, NDUFB5, LGALS7, NKD2, MDM2, IRAK1, AXL, JUND, JAM3, EVX1, SCG3, GJC1, MORN3, GGT6, MYBPC2, SLC25A40, GPC2, HEG1, COL2A1, KLF15, ITFG2, SLC25A46, TNS3, IQCK, FOSL1, ETS1, ZHX3, HAS2, MEIS2, MT-ND1, SLC52A1, FTL, ITPRIPL2, CCDC63, SSR1, DNM1, ANKRD1, SCGB3A2, SDC1, DTX3L, GPC6, GTPBP6, ACYP2, SLITRK2, SDC4, NUTF2, DUSP22, KRT17, CMBL, TMEM51, MIER1, SOX14, MTAP, NSMAF, NRP2, FGFBP3, MYOF, TRAFD1, CSH2, IER5L, ABCC3, LIMCH1, GGACT, ADD2, ZIC2, USP18, ACTR6, SLC46A1, AHNAK, ZMAT3, BDP1, CRKL, RELT, PTGES, KDM6B, ARHGAP30, KIF1A, COL7A1, CASP10, PYGO1, SERPINB5, CDH4, E2F7, MAL2, NATD1, CD276, ILF2, TFPI, SLC6A17, FBXW7, ITPRIPL1, COL9A3, AP4B1, DOLPP1, DRAXIN, EPS8L2, BRINP1, LAPTM5, NACAD, LASP1NB, PRRG4, S100A16, SRRT, GINS3, TNC, FOXD1, COL1A1, KPNB1, H4C11, SH3RF2, NSUN3, PIF1, CBR4, ARHGDIB, KIF2C, PDE4D, COQ8A, INHA, OLFML3, SOX2, RBM25, GBA3, KCNC4, SLC7A11, SPMIP8, WLS, SEC14L2, FBLL1, NENF, ERGIC1, PPM1H, MCOLN3, NANOS3, DPP6, SCNN1D, PAK1, TELO2, YDJC, KIZ, SPANXB1, CLDN3, PPP1R15A, LGI4, SECTM1, APOOL, NECAB1, GDI1, PYCR1, HOXA1, HGH1, SP8, HCN4, USP44, PIP4P2, SOX12, TSEN15, TOX4, NEXN, SOCS2, CYB5B, RNF150, G0S2, GRB10, CHRNB4, GNGT2, BANK1, ZSCAN10, BST2, H2AC6, AMIGO2, ZSWIM3, ATP2B3, MEGF6, FBN2, ZBTB38, EDIL3, RNF135, CTTNBP2NL, SKIDA1, CTSC, PLEKHH3, SLC4A11, AQR, MYBPC3, TMOD1, CACNG7, GXYLT1, MARVELD1, PPP1R16A, ADCK1, IFFO1, PLA2G3, SLC38A1, PHLDA1, FSTL4, MPP3, MAP3K14, ZNF3, NEK6, SLC25A43, DCST1, CC2D1A, PSMF1, MARCKS, APELA, HOXA5, CRABP1, SLC2A3, MCUB, ELF3, PIPOX, SACK1D, KAT2A, TXNRD1, SPON2, BEX5, HMMR, FBXO22, UBASH3B, B3GNT4, SLITRK4, LNP1, NAP1L5, GMDS, SCN5A, TASOR, HIC1, ENC1, LAMC1, MAP4K4, RBM41, JAKMIP3, EPPK1, ABCC5, ALX4, IKZF3, GATA3, NECTIN4, TCEA3, FETUB, SPAG9, SLC40A1, RRAD, GALK2, CHRD, FGF19, NPAS1, ATP8A2, CALD1, GADD45A, PRP4K, CYP4F2, ADA, HS3ST3A1, BAHD1, P3H2, MCM6, SAT1, SFRP2, PNN, PNMA2, MMP14, RUNX3, LYPD1, KRT18, PEA15, ABCG2, CBX4, SLC25A23, PSMD14, CA11, ITGA3, PAPPA, SMIM10L2A, CTDSPL, MARVELD3, C11orf71, CNTNAP2, SMAD3, DPYSL3, CNDP2, SEH1L, CYP4F3, SOX15, MCRIP2, UMODL1, NPPB, NKX3-2, CACNA2D3, RGS16, DST, SUSD2, PIM2, IMPDH1, CRYBG2, IGF2, MSX2, GPER1, ARHGAP23, RUMY4, ZIC3, SLC6A6, PIDD1, DCAF11, OAS3, GPHRA, TSPAN11, MTA3, C1QTNF6, JPH2, LZTS3, PRUNE2, SOST, TCF7L1, NIBAN2, VAT1L, COQ2, CAMK2B, OTX2, DRAM1, JCAD, MAB21L4, ZFAND3, CPE, DUSP5, JUN, EGFLAM, NCKAP1L, SLC6A12, GGT5, CDX2, ARSI, LSS, ATF7IP, DDIT4L, MUTYH, MAP2, MPRIP, TP53I3, RETSAT, SNX1, CXCL12, SP5, IL9R, HAP1, UNC5A, TRIB3, DSP, CMTM7, PKIG, HSF1, SKP2, SERPINE1, INA, HSD11B2, POU3F1, LARS2, RCAN3, NPTX2, ULBP1, FAH, EPHB6, ARHGAP10, BCLAF1P2, CSPG4, RAB11FIP1, IL21R, CLSPN, C1QTNF1, DGCR8, DNAH8, UBE2L5, SPRED1, TIMP2, ACOT2, UBN2, SREK1, OVOL1, ALOX15B, SFN, CHST15, RPS6KC1, TNFSF10, H2AC25, SLC25A19, BGN, SIL1, RHBDD2, IER3, SKAP2, C2orf92, IFT54, AMOTL1, ABR, EIF4H, ZNF486, PLK2, RPRM, CATSPERG, TTLL1, NUDT11, DOK3, AGA, MIXL1, SYNGR1, DDIT3, TBC1D24, ERAL1, C5orf47, ABCC1, ACTA2, SLFN12, DLX3, ANK1, GAL3ST4, SAFB2, POU2F2, TNFRSF14, ME3, H1-3, TIPE3, SLC4A1, SNAPC2, CLEC2L, TMEM140, ARMC6, GPC4, SYNPR, GLTP, IL11, OR10A3, ENTPD1, CCND1, ZNF44, KIT, TRIR, MT-ND6, PSTPIP1, NDUFA10, AASS, ALKBH2, DMC1, STRAP, ZNFX1, TCEA1, TEX19, CUL4B, RBM20, IPCEF1, GAST, LY6D, ATG14, SLC17A7, GBX2, ZNF791, BEND6, EPS8, VWCE, TNIK, FGF4, TBX3, PRRC2A, NKD1, SLC14A2, ANXA11, CZIB, EFHD1, NKX1-2, GPR87, CD24, TBXT, ZNF488, RFLNB, PPY, TNFRSF12A, DUT, SOX21, PRNP, INHBE, MT-ND5, VSIG10, LAMC2, CDC34, THRB, ZNF793, CR1L, IL32, HCAR3, LDHA, MFSD12, EFNB1, CKMT1B, ICOSLG, RNF144B, RBM28, CAPN12, GAD2, MRFAP1L1, MLH3
Column: 41416_2023_2247_MOESM3_ESM.xlsx-3_2102EP_MLN_CP-ext_gene
Caption: 1c. A complete list is provided in Supplementary Fig. S4 and Supplementary Data Set **S1**  Supplementary Data Set

Genes (341): C1orf122, C2CD5, TNNT3, MRPL34, MAB21L3, ST3GAL1, HES2, NDUFB5, CEP170B, RAB28, SULF2, CLIC3, PRSS27, CAMK2N2, COL5A3, LPIN1, USP27X, SAE1, SLC6A4, KRT23, BGN, SASH1, PLEC, TSSC4, ATF3, HTRA4, RFK, H1-4, CASQ1, FYN, MRPS12, FOXO4, CAPN6, PPY, PLEKHN1, PLAAT3, MFAP5, RGL1, AK7, CREB3L2, MCRIP2, ECHDC1, MMP14, IFI27L2, UCN, GCM1, SPAG1, PKIA, TFEB, PSRC1, KCNN4, LRATD1, EPS8L2, PDIA4, NPPB, SLC22A11, UBE2E1, PSORS1C2, TNNI2, MTDH, HSF2, BLCAP, SUPT4H1, ABCA12, ST8SIA4, NAA38, SPON2, TEX14, QNG1, MAP2K6, CNIH1, CYP11A1, METTL9, ANGPT4, TTN, CEBPD, FOXO6, BTBD19, CYFIP2, C12orf60, ZNF837, FADS3, SLC7A11, DIO2, FOXL2NB, MR1, LYPD3, TAP1, NECTIN4, BCCIP, ENDOD1, DRC12, ZSWIM8, CYP19A1, DYNC2LI1, GPR87, HSPB2, GSN, MED13, ATG2A, ZNF641, FOXO3, AFMID, LY6D, RGS5, FDXR, LOC124904411, WNT10B, TCEAL3, RALGDS, NGDN, GSTO2, HAND1, EPCAM, MPRIP, PLXNB2, NCMAP, ICA1, NME4, E2F2, APRT, MYLK, TRAK1, ATP5PB, CCDC120, NDUFA10, HSD11B2, CLCA2, CERCAM, COTL1, PITX1, CDC20, PHLDA3, MRPS2, ZMIZ1, LYPLA2, GLRX5, ABHD17A, PSAT1, CIRBP, TBC1D2, CAV1, VASN, CASTOR1, TRDMT1, RND3, HCLS1, FMNL2, MRPL28, NUAK2, CRACDL, C8G, TMED3, P3H2, ZDHHC7, SEPTIN8, CAPNS1, CXorf49, TMEM8B, EPPK1, NOTCH2NLC, PITPNM2, RP2, H2AC21, TGM1, ANKRD23, TCAF2, IFITM2, SMARCA2, MMP11, ZFAT, ADA, ENG, PRRG4, ITGA2B, SFN, EIF5A, MYL4, SLC4A11, COL17A1, STIP1, H1-2, MAFA, SLC38A3, BTD, DISP2, MORC2, ZBTB7C, MAT2B, C1orf115, COL9A3, CALM3, VGLL3, NATD1, KAZN, PMPCA, UFC1, ADGRG3, ASAP3, SERTAD1, ERVV-2, AP3B2, TMEM109, SLC43A2, CIMAP3, KALRN, FRMD4A, SPAG4, SLC29A3, CRLF1, CRYBG2, TFIP11, FAM107B, BIN1, SLC7A2, LY6G6C, ADAM8, SEL1L3, COL6A1, MRPL23, UBE2Z, SPINT1, NBPF1, SH2D4A, ZNF737, SYBU, ARF1, NINJ1, OPLAH, TIMP3, HNRNPA3, ENDOU, C21orf58, ACTR5, ZNF331, C1orf202, RIPOR1, CEMIP2, PDK3, KCNV1, LTBP3, SIN3B, MORN3, IGSF8, HBB, PPAT, RNF32, ZFPL1, DZANK1, H2AC20, SNX29, DCTPP1, CXorf49B, ATP6V0E1, NFATC2IP, WFDC2, LNX1, TTC7B, UBALD2, SMPDL3B, NBPF10, CXorf65, FST, SPNS2, CRYAB, LYPD2, ISM2, RNF39, SCOC, MLST8, NUCB2, CUL7, COL27A1, MRPL40, ADAMTS7, OLR1, GABBR2, SEPTIN10, ZNF16, HGS, PLCD3, IL1RN, NOTCH3, TRABD2A, LRRC42, NRBP1, AVPI1, SLC25A16, TUFT1, TDRP, TTC39A, ZNF703, SERPINE1, DHRS2, STRAP, SP6, APOBEC3C, FRA10AC1, ABHD15, ATP6V0E2, PGF, PLXNA3, SMIM47, C10orf88, SYNJ1, LDHA, SOWAHC, LGALS16, HEXIM1, MYL9, DSEL, BBC3, SNAPC2, TRPV2, MAN1B1, TMEM40, SGCB, GADD45G, CRIP2, MIDN, H2BC5, LYRM4, GDF15, PPL, S100A6, CGA, RAB24, MMP15, C3, ATP6AP1, MPV17L2, ALPG, CRISPLD2, INPP5B, SPAG9, CROT, TMEM86A, PPP1R11, KIZ, TEX11, RNF223
Column: 41416_2023_2247_MOESM3_ESM.xlsx-4_JAR_CP-ens_gene
Caption: 1c. A complete list is provided in Supplementary Fig. S4 and Supplementary Data Set **S1**  Supplementary Data Set

Genes (335): NPPB, RAB28, LY6D, MAP2K6, ATG2A, INPP5B, ADGRG3, HBB, WNT10B, S100A6, CALM3, TNNT3, CEBPD, ST3GAL1, C1orf115, PLAAT3, RNF39, MYLK, CIMAP3, APRT, CGA, TMEM109, SPAG9, ABHD15, CRYAB, MRPL40, SERTAD1, SPAG1, CRLF1, SULF2, LGALS16, KALRN, SLC43A2, ZFAT, SOWAHC, IL1RN, HEXIM1, SLC29A3, CRYBG2, TFIP11, ZNF641, MTDH, AK7, MRPS12, PMPCA, MORC2, TRAK1, TRABD2A, NCMAP, UBE2E1, NFATC2IP, MFAP5, GCM1, PDIA4, MYL4, LYPD2, KAZN, CAPN6, CXorf49, APOBEC3C, SGCB, MORN3, COTL1, NME4, FRMD4A, H2AC19, ZNF16, STRAP, C21orf58, MAB21L3, NAA38, GADD45G, ZNF837, SYNJ1, CIRBP, GSTO2, TRDMT1, PSRC1, FADS3, CROT, ST8SIA4, CEP170B, ITGA2B, SP6, PPP1R11, ADAM8, GABBR2, DCTPP1, DZANK1, PKIA, ZNF331, SH2D4A, FYN, HSF2, MPV17L2, BIN1, PRSS27, METTL9, COL9A3, HSD11B2, CXorf65, NDUFB5, ZNF703, TTC39A, SLC6A4, C12orf60, ZDHHC7, PHLDA3, HTRA4, NBPF1, PITX1, CRISPLD2, FOXL2NB, HNRNPA3, CASQ1, ADAMTS7, COL17A1, SASH1, RGL1, ATP5PB, GLRX5, NGDN, OLR1, H2AC21, AFMID, CAV1, TTN, P3H2, TAP1, RAB24, BTD, ATP6AP1, SPON2, COL27A1, MLST8, GSN, OPLAH, UBALD2, ADA, CCDC120, SIN3B, TEX11, AVPI1, MRPL28, H1-4, SUPT4H1, FOXO3, C3, PLXNA3, HAND1, ERVV-2, LDHA, PPY, SPINT1, LNX1, MPRIP, COL6A1, PLCD3, KCNV1, ATF3, ATP6V0E2, ENG, PDK3, GDF15, MMP15, TMED3, HES2, SCOC, ANKRD23, GPR87, PSORS1C2, C2CD5, PLEC, TUFT1, TTC7B, DRC12, NINJ1, NUCB2, HSPB2, ENDOD1, FMNL2, TCAF2, DIO2, PSAT1, H2BC5, MYL9, LTBP3, E2F2, RNF32, PLEKHN1, MED13, RFK, ATP6V0E1, RIPOR1, LRATD1, PPAT, H2AC20, CYFIP2, MIDN, LPIN1, COL5A3, ANGPT4, UFC1, BTBD19, IFITM2, C8G, FAM107B, MMP14, NECTIN4, SAE1, PPL, HCLS1, STIP1, SFN, DISP2, TIMP3, SPAG4, CRACDL, RGS5, NUAK2, LYRM4, BGN, AP3B2, IGSF8, ICA1, SEL1L3, TMEM86A, CRIP2, UBE2Z, CXorf49B, PRRG4, NATD1, UCN, MRPS2, FRA10AC1, NDUFA10, CAMK2N2, MAN1B1, NBPF10, NOTCH3, BBC3, MAT2B, C10orf88, KCNN4, ABCA12, CNIH1, RND3, DHRS2, ENDOU, CLCA2, SLC38A3, MR1, CUL7, TBC1D2, CASTOR1, C1orf122, SLC7A11, VGLL3, ABHD17A, DSEL, SNX29, MMP11, SERPINE1, FOXO4, LYPD3, ZMIZ1, QNG1, FST, TEX14, SLC4A11, SYBU, ECHDC1, SNAPC2, IFI27L2, TRPV2, EPS8L2, PLXNB2, TFEB, LRRC42, TGM1, CYP11A1, TMEM40, SLC22A11, ZFPL1, DYNC2LI1, CEMIP2, KIZ, CLIC3, CAPNS1, TMEM8B, ALPG, CYP19A1, H1-2, PITPNM2, LYPLA2, FDXR, ACTR5, FOXO6, SLC25A16, KRT23, SLC7A2, PGF, ARF1, SEPTIN10, BLCAP, USP27X, ZBTB7C, CREB3L2, TNNI2, MRPL34, MCRIP2, ASAP3, ZSWIM8, CERCAM, RP2, TCEAL3, EPPK1, EIF5A, NRBP1, SMPDL3B, CDC20, LY6G6C, RALGDS, HGS, TDRP, TSSC4, SMARCA2, WFDC2, RNF223, ISM2, VASN, BCCIP, H2AC18, MAFA, EPCAM
Column: 41416_2023_2247_MOESM3_ESM.xlsx-4_JAR_CP-ext_gene
Caption: 1c. A complete list is provided in Supplementary Fig. S4 and Supplementary Data Set **S1**  Supplementary Data Set

Genes (542): SLC20A1, SORBS2, NPPB, CHPF, ATG9B, MYOF, SNCG, STK17A, SIDT2, CGNL1, ZNF703, CLDN4, PLXDC2, NCCRP1, CYSTM1, YBX2, TXNRD1, TCEAL4, GUCY1A2, GLRX5, ABHD8, P2RY6, SLC52A1, ARHGAP30, GABARAPL1, HDAC1, HES2, ATP1B1, GCM1, FOXD2, SDHAF4, ZBTB38, STEAP1, MIXL1, MAP3K14, PLD1, SLC27A4, ARHGAP33, CLEC11A, MGAT1, CDKAL1, EPHA2, SLC7A5, H4C3, HGS, ABCC2, CAMK1, ARHGDIB, SORD, NEURL1B, IGFBP2, G6PD, DLX4, DPH3, HEBP1, SLC40A1, CEP131, CBR4, NBPF3, BLOC1S4, UBE2E1, FBXO4, OTX2, APBB3, DNAJA3, SLC26A2, SLC2A3, TEKT5, ENG, PLA2G4F, TFF1, TGFB1, TBC1D24, FYB1, TMPRSS11F, SORBS1, ATF7IP2, ALKBH5, C20orf96, CYP2S1, ENOPH1, C14orf180, H1-0, ASIC1, TCF19, PCDHB13, ST6GAL1, SMIM24, GAMT, NDRG2, LIG1, DPM3, CNPY4, DEPP1, TRIM28, CFD, GJA5, CASP14, AIF1L, DOLPP1, TCF7L1, PEPD, EVI5L, FABP3, AMACR, FNDC10, KLF2, CAV1, H6PD, TLCD1, TEX22, HAPLN1, CRTAP, DNAAF11, XAGE3, POLM, PTAFR, SCRN3, NUP35, CRTC2, C4orf33, CXorf49B, ATRAID, GLB1L2, SMARCB1, TRPM6, SEMA5A, NECTIN4, TMEM234, CNGB1, ITPKA, TMEM165, COL7A1, MTLN, PCYT2, PRKCA, PLPP6, ADAP2, ITFG2, ST7L, ULBP1, DNAAF1, SH2D4A, C1orf202, GPCPD1, PRKCH, JUN, GRAMD2A, SLX9, SLC6A19, CKMT1A, UNC45A, KRT15, NSMCE4A, SEMA4B, MPI, SLC29A1, UGT1A6, C1orf105, MDM2, SEC14L4, CASP6, SFMBT2, DUSP4, MSMO1, MVK, SLN, B2M, MACROD1, TRAPPC9, SVIP, GAST, PHLDA1, SLC7A11, PHACTR1, SPHK2, GLA, SLC6A12, NAT14, TULP1, EPO, SERPINB6, TNNT3, TXN2, FZR1, LGALS16, DOP1B, TES, TYMS, GSTO1, TMPRSS13, SELENOP, GCLM, MAGEF1, KCNC3, FBXL19, ZFAND6, MAEA, CLMP, GSR, PHYH, TRIML2, COL6A3, PRR20D, FRMD4B, CRLF1, KCNMB4, TLE5, BCAT1, BRD3OS, SPRYD4, ABR, PYCARD, CCN2, BBC3, ZNF808, MFAP5, RNF7, SFN, TMEM38A, INPP5D, NUBP2, ARAF, GPC4, LCK, SLC22A31, INAFM2, TVP23A, C1QTNF6, H2AJ, SPOP, CREB3L4, PCDHB8, ABCD1, CYB561D1, SAYSD1, CSF3R, DHRS2, HEG1, BMP1, PSTPIP2, TMEM129, SLC12A8, MCRIP2, ELAPOR1, EPPK1, ADM, ODC1, SLC7A8, TMEM219, ASB13, SP1, COL17A1, HIPK3, VAPB, RIC8A, ARFIP2, PRIMPOL, SSC4D, PINK1, STON2, VDAC3, NBPF12, EPHA1, NBDY, GAS7, SGO1, NUDT17, BRPF1, MBP, H2BC1, OXCT2, CRAMP1, ATP1A4, VMA22, ANGPT2, MED22, GADD45G, LY6D, TMC1, CFAP74, SSBP4, IFNGR2, PRR20E, EPS8L2, DENND2B, KLHL5, MUC5B, DGKD, UBE2E3, MYO5C, PSORS1C2, TNNC2, CD99, BFSP1, HPD, NATD1, RNF17, GRIN2C, SNCA, ALDH6A1, DDR1, FGFBP3, HES6, SUCLG2, CCL26, TMC2, BTBD19, ARMC8, SLC25A4, PCTP, CRAT, FAH, CD19, TRPM1, PDE6B, PIGM, NXPE3, PPM1L, ECSIT, HKDC1, GALR2, LSM11, ACSM3, BMP7, HPDL, CDH24, MANF, WNK4, MON1A, CLMB, ANKFN1, NWD1, GNAI1, CKMT1B, SPP1, GAS6, PNRC1, TLE2, PRR20B, ANKRD55, ENPP1, ABHD14A, GDPD5, ANKRD16, SLC4A11, CDKN1A, PLLP, PI4KB, DBNL, ARL11, RILP, MRPL15, S100A6, FAM241A, SPSB1, LYRM2, ADCY5, ANKRD2, GPNMB, NDRG1, CTH, PTPN23, BIN2, ELMO1, UBASH3B, DNASE1, AKR1C2, MIB2, DUSP22, WDR97, PGAP1, MAGEA2B, KCNN4, THAP7, RHOB, ARHGEF37, ACHE, LANCL1, GSDME, CXorf49, SAT1, REEP6, FAM78A, XYLT1, EMP3, PEMT, WDR4, CUEDC1, GJC2, APRT, CGA, ACBD4, GLB1, ACADVL, BEND6, NCAM1, PTGES2, CAPN6, CDKN2D, DST, DOC2A, LAMP3, RNF24, CA11, ANKRD65, KLF6, CD47, LCP1, PLCB2, PRR15L, MXRA8, SMYD2, STON1, PPM1H, SPACA6, PDLIM1, GCNA, SLC6A9, BZW2, PPP4C, STKLD1, NINJ1, MTSS1, DNASE1L2, PTGDS, VWA1, AASS, RHPN2, CEP19, ALDH9A1, ART5, IMPA2, PLCXD1, KATNBL1, DUSP16, ABCA1, SLC38A10, CPSF4, SSH3, ALPP, BIRC7, GDF15, OLFML1, PROSER2, ANKRD1, IRAG1, HBEGF, TIMP4, C1orf53, AGER, FOXI3, ABHD12B, CRYAB, CTSC, CYFIP1, SLC24A1, EMC8, IQCJ-SCHIP1, PPL, S100A4, PLEKHA2, MAB21L4, GATA6, SGPL1, URM1, KDM8, CLDN15, AFF3, C12orf57, AGPAT1, NCSTN, TXNRD3, EGR1, CDR2L, AMZ2, EHD1, ALS2, MORF4L2, SDK1, SMS, MFSD6, EEF1AKMT3, TNF, TENT5B, TMEM79, C11orf71, MYH15, PXMP4, HBP1, SLC39A8, SLC39A11, GPR161, IL6R, LIN52, MCM5, ZNF76, AMIGO3, QPCTL, RALGDS, GRB7, FBXL8, DNMT3L, CHADL, ADAM8, SIGIRR, FGFR1, SYDE1, COX18, PGD, MROH6, ZYX, YPEL3, UGT2A1, CRYL1, SGK1, BBLN, STRA6, XPO1, PPY, PRR20A, MSX1, TLR7, ALDH18A1, KLF15, AMH, ACE2, TSPAN1, BRD10, ARL6IP5, TEDC2, MTHFD2L, MAFA, SIGLEC6, B3GALT9, WDR90, TNFAIP3, UROS, SRXN1, SMURF2, TMEM160, GPRC5A
Column: 41416_2023_2247_MOESM3_ESM.xlsx-5_JAR_MLN-ens_gene
Caption: 1c. A complete list is provided in Supplementary Fig. S4 and Supplementary Data Set **S1**  Supplementary Data Set

Genes (541): BMP7, TBC1D24, TYMS, ALDH18A1, GRIN2C, ANKFN1, NCSTN, SGK1, SLC27A4, DNASE1L2, P2RY6, ART5, CD99, INPP5D, MBP, SCRN3, MAGEA2B, ENG, NBDY, TMPRSS11F, ALDH9A1, ARL6IP5, REEP6, SEMA5A, RHPN2, ABR, UROS, SLC39A11, KCNC3, STON2, MAEA, LY6D, CDKN1A, ARHGEF37, SP1, TRPM6, IMPA2, GJC2, BMP1, TMEM79, PRKCA, OLFML1, CKMT1A, SPHK2, PIGM, SLC26A2, GABARAPL1, CYP2S1, ANKRD2, ADM, FZR1, MPI, TMC1, UNC45A, CHPF, GALR2, GLB1, TULP1, ARL11, NUDT17, CRYL1, MUC5B, BEND6, STK17A, DOP1B, DUSP4, HES6, SLC20A1, CGA, FOXI3, TEDC2, UBASH3B, RALGDS, PGAP1, G6PD, CAV1, KATNBL1, PPM1L, CD47, URM1, DUSP22, SORBS2, CGNL1, ATRAID, PGD, ULBP1, GPRC5A, KLF2, CFAP74, COX18, GPNMB, MAGEF1, UBE2E3, ASB13, TCF19, CXorf49, TRIML2, PCDHB8, OTX2, STKLD1, CRTAP, SLC7A5, GAMT, SIGLEC6, LANCL1, PROSER2, MTHFD2L, BLOC1S4, AMIGO3, RHOB, LYRM2, TLE5, ALPP, GCLM, ST7L, SLC39A8, PXMP4, GLRX5, COL17A1, MROH6, LIG1, GRAMD2A, YBX2, C4orf33, TEKT5, TMEM160, ECSIT, H2BC1, CCL26, FAM78A, AIF1L, H4C3, TMC2, MSMO1, CEP19, PPM1H, APBB3, HBEGF, VMA22, FOXD2, C12orf57, CFD, DOC2A, PPL, B2M, AGER, UBE2E1, H2AJ, CA11, CSF3R, CRLF1, MTSS1, PTGDS, PRR20D, ACBD4, ABHD14A, DNAJA3, SSH3, ADAP2, SELENOP, DGKD, AMACR, GLA, SSBP4, GLB1L2, GDF15, C1QTNF6, EGR1, DNAAF1, MAB21L4, SLC22A31, PCDHB13, ACSM3, SLC6A9, EPPK1, NUBP2, ARHGDIB, BRD10, RNF24, BZW2, PHACTR1, SGPL1, KLF15, GSDME, COL7A1, SERPINB6, HKDC1, STON1, TXN2, PSTPIP2, NUP35, MVK, ZFAND6, CLEC11A, CNGB1, TMPRSS13, SPRYD4, RIC8A, LIN52, CLMB, C11orf71, CXorf49B, WNK4, PI4KB, CDH24, GAS7, CYFIP1, PPP4C, MSX1, ACHE, SLC6A12, SDK1, NBPF12, CREB3L4, ALS2, NSMCE4A, CYSTM1, SEC14L4, ARMC8, PLPP6, ABCC2, EPS8L2, C1orf105, GAS6, C20orf96, SIGIRR, CDKAL1, GDPD5, NWD1, PLLP, AASS, ACE2, PHYH, CRAMP1, DST, ST6GAL1, DOLPP1, GJA5, HAPLN1, HEBP1, SLC12A8, CTH, NBPF3, CASP14, NXPE3, TNNC2, SNCA, XAGE3, CASP6, MORF4L2, BIRC7, WDR90, CLDN15, CLDN4, S100A6, DENND2B, SORD, ABCD1, PTAFR, SVIP, KRT15, MYH15, SLC52A1, POLM, IRAG1, ANGPT2, SLC29A1, TSPAN1, LSM11, PLEKHA2, MIB2, GPR161, LGALS16, AGPAT1, DHRS2, SMARCB1, AKR1C2, TMEM129, ADAM8, NPPB, ARHGAP33, ITFG2, TIMP4, CLMP, B3GALT9, TNFAIP3, CRTC2, RILP, ABCA1, MON1A, MACROD1, CAMK1, SEMA4B, ENPP1, ELMO1, MED22, GCNA, NDRG1, CD19, HPD, CBR4, MIXL1, ZNF808, ASIC1, GADD45G, SPACA6, MAP3K14, MGAT1, ZYX, HDAC1, PSORS1C2, NEURL1B, ACADVL, GNAI1, C1orf53, PTGES2, SPP1, MTLN, UGT2A1, PDE6B, CAPN6, VWA1, SLC25A4, MANF, DNASE1, CDR2L, AFF3, JUN, ABHD12B, HBP1, FRMD4B, VDAC3, PRIMPOL, IFNGR2, THAP7, ENOPH1, SH2D4A, FABP3, PRKCH, PTPN23, PLD1, BTBD19, GCM1, MDM2, GAST, PNRC1, S100A4, TEX22, RNF17, ODC1, SPOP, SMURF2, ARAF, BFSP1, ZBTB38, TFF1, TRIM28, GSR, MYO5C, TLR7, TXNRD1, SLC24A1, FAH, TXNRD3, HIPK3, TMEM234, VAPB, EVI5L, HEG1, EPHA1, STEAP1, DNMT3L, PLXDC2, SMIM24, ARHGAP30, GSTO1, FBXL19, ATP1A4, GPC4, PRR15L, ELAPOR1, PLCB2, TCEAL4, DUSP16, FNDC10, STRA6, SLN, NDRG2, WDR97, PHLDA1, ALKBH5, ANKRD16, MCM5, RNF7, INAFM2, QPCTL, IQCJ-SCHIP1, DEPP1, TRPM1, EHD1, DNAAF11, DPH3, IL6R, SLC40A1, SNCG, AMH, KLHL5, DBNL, FYB1, TLCD1, AMZ2, CUEDC1, PRR20B, CEP131, H6PD, SMS, SAT1, NCCRP1, FAM241A, ZNF703, ATG9B, CKMT1B, UGT1A6, CYB561D1, SFN, ZNF76, FBXO4, ANKRD1, MYOF, SORBS1, GPCPD1, EPHA2, BBLN, LCP1, ABHD8, SDHAF4, PYCARD, CCN2, BBC3, SLC38A10, ARFIP2, TVP23A, ANKRD65, NATD1, GRB7, PLA2G4F, CTSC, ADCY5, BIN2, PEMT, EEF1AKMT3, MCRIP2, GUCY1A2, SYDE1, DLX4, PINK1, XPO1, HES2, TMEM219, PRR20E, KCNN4, ATF7IP2, CRYAB, FGFBP3, NECTIN4, PPY, BCAT1, TRAPPC9, SLX9, IGSF9B, TENT5B, PRR20A, SSC4D, ITPKA, FGFR1, SGO1, LAMP3, TMEM38A, CRAT, TCF7L1, OXCT2, NAT14, CHADL, CDKN2D, BRD3OS, APRT, SAYSD1, ANKRD55, PDLIM1, C14orf180, NINJ1, SPSB1, MAFA, BRPF1, EPO, ALDH6A1, EMC8, TNF, NCAM1, EMP3, TLE2, FBXL8, KLF6, IGFBP2, SLC4A11, H1-0, TES, SFMBT2, DPM3, SLC7A8, PCYT2, MFAP5, COL6A3, PLCXD1, SLC2A3, KCNMB4, PEPD, HGS, TMEM165, MXRA8, SIDT2, TNNT3, SLC6A19, DDR1, SLC7A11, XYLT1, CNPY4, PCTP, MFSD6, ATP1B1, LCK, SRXN1, CPSF4, SMYD2, GATA6, KDM8, MRPL15, WDR4, SUCLG2, HPDL, YPEL3
Column: 41416_2023_2247_MOESM3_ESM.xlsx-5_JAR_MLN-ext_gene
Caption: 1c. A complete list is provided in Supplementary Fig. S4 and Supplementary Data Set **S1**  Supplementary Data Set

Paper: PMC10241889 (part 2 of 3)
